Gene lists read by software from the paper's tables and supplementary files (Rummagene). Names were converted to human gene symbols, whatever the organism studied; row order is not kept.

Genes (18): ATF4, CACNB3, CDC25B, ELK1, FGF8, IFNA1, IFNAR1, IL6, MAPK11, MAPK3, MAX, MRAS, RAC1, RASA2, STMN1, TGFBR2, TICAM1, TRAF3
Column: SCI2014-913050.pdf-9-RAC1

Genes (20): ATF4, CACNB3, CDC25B, DUSP1, ELK1, FGF8, GNA12, IFNA1, IFNAR1, IL6, MAPK11, MAPK3, MAX, MRAS, RAC1, RASA2, STMN1, TGFBR2, TICAM1, TRAF3
Column: SCI2014-913050.nxml--Gene_name
Caption: RAC1, MRAS, ELK1, ATF4, MAPK3, CDC25B, STMN1, MAX, TGFBR2, MAPK11, CACNB3, FGF8, and RASA2 (**Table 5**)  Key gene list of signaling pathways related to ASDUSP1GNA12RAC1MRASELK1MAPK3CDC25BATF4STMN1MAXTGFBR2MAPK11CACNB3FGF8RASA2TRAF3IFNAR1TICAM1IL6IFNA1

Paper: PMC4269092
